Paper: PMC10242116
Source: Rummagene, which extracts columns of genes from supplementary tables. Genes are given as human symbols even where the study used another organism, and not in the table's order.

Column: Table1.XLS-netpg-pathway_name
Caption: Click here for additional data file
Genes (56): AGT AMH BTLA CALCR CRYGC CSF3 EDA EGF ENHO GCG GDNF GIPR GRN HCRT HGF IGF1 IL10 IL16 IL17A IL1A IL2 IL4 IL6 KIT LEP LHB LIFR LTA MIF MSTN NAMPT NGF NMU NPR1 NPR2 NPY OSTN OXT PMCH PRL PROS1 PSAP PTH PTN RNASE2 SPP1 TNF TNFRSF4 TNFRSF9 TNFSF10 TNFSF11 TNFSF12 TNFSF13B TNFSF14 TNFSF15 VEGFA

Column: Table1.XLS-netpg-ligand
Caption: Click here for additional data file
Genes (181): ADM AGT AMH ANGPT1 ANGPT2 ANGPTL1 ANGPTL2 ANGPTL3 ANGPTL4 ANXA1 AREG ARTN BAG6 BDNF BMP2 BMP4 BMP5 BMP6 BMP7 BMP8A BMP8B BTC BTLA C3 C5 CCL1 CCL13 CCL25 CCL28 CCL3 CCL3L1 CCL5 CCL7 CCL8 CGA CLCF1 CNTF CORT CSF1 CSF3 CTF1 CXCL10 CXCL11 CXCL12 DHH EDA EDN1 EGF ENHO EREG F2 FGF1 FGF10 FGF16 FGF18 FGF2 FGF20 FGF21 FGF22 FGF5 FGF7 FGF8 GAL GAS6 GCG GDF11 GDF15 GDF5 GDF6 GDF7 GDF9 GDNF GIP GRN GRP GZMA HBEGF HCRT HGF IFNB1 IFNE IGF1 IL11 IL15 IL16 IL17B IL17C IL18 IL19 IL1A IL1B IL20 IL24 IL26 IL33 IL34 IL36G IL37 IL4 IL6 IL7 INHBA INHBB KITLG KNG1 LEP LGALS9 LIF LTA MDK MIF MSTN NAMPT NGF NMB NMU NPPB NPPC NPY NRG1 NRG2 NRG4 NRTN NTF3 OSTN OXT PDGFA PDGFC PDGFD PENK PF4 PF4V1 PMCH POMC POSTN PRL PROS1 PRSS3 PSAP PTHLH PTN RARRES2 SAA1 SEMA3A SEMA3B SEMA3C SEMA3D SEMA3E SEMA3F SEMA3G SHH SPP1 SST TAC1 TGFA TGFB1 TGFB2 TGFB3 TNF TNFSF10 TNFSF11 TNFSF12 TNFSF13B TNFSF14 TNFSF15 TNFSF4 TNFSF9 TSLP VEGFA VEGFC WNT10A WNT10B WNT11 WNT16 WNT2 WNT2B WNT3 WNT5A WNT5B WNT7B WNT9A

Column: Table1.XLS-netpg-receptor
Caption: Click here for additional data file
Genes (116): ACKR3 ACKR4 ACVR2A ACVR2B AGTR1 AXL BDKRB1 BDKRB2 C3AR1 C5AR1 CALCRL CCR1 CCR10 CD4 CD44 CDH11 CMKLR1 CMKLR2 CSF1R CSF3R CXCR3 CXCR4 EDA2R EDNRA EDNRB EGFR ERBB3 F2R F2RL1 F2RL2 F2RL3 FGFR1 FGFR2 FGFR3 FGFR4 FLT4 FPR1 FPR2 FZD1 FZD2 FZD3 FZD4 FZD5 FZD6 FZD7 FZD8 FZD9 GALR2 GIPR GLP2R GPR19 GPR37 GPR83 GRPR HAVCR2 HCRTR2 IGF1R IL17RB IL1R2 IL4R INSR KDR KIT LEPR LHCGR LRP1 LTBR MC1R MCAM MCHR1 MERTK MET NCR3 NGFR NMBR NMUR1 NPR1 NPR2 NPR3 NTRK1 NTRK2 NTRK3 NUCLEOLIN OPRL1 OXTR PARD3 PDGFRA PDGFRB PLXND1 PRLR PTH1R SDC1 SDC2 SDC3 SDC4 SORT1 SSTR1 SSTR2 SSTR3 TACR2 TEK TGFBR2 TLR4 TNFRSF10A TNFRSF11A TNFRSF11B TNFRSF12A TNFRSF13C TNFRSF14 TNFRSF17 TNFRSF1A TNFRSF1B TNFRSF25 TNFRSF4 TNFRSF9 TYRO3
